Paper: PMC12775228
Gene lists read by software from the paper's tables and supplementary files (Rummagene). Names were converted to human gene symbols, whatever the organism studied; row order is not kept.

Column: 18_2025_5945_MOESM3_ESM.xlsx-Supplementary_Table_S2-Supplementary_Table_S2_Integrated_molecular_subtype_signatures
Genes (143): CDHR2, EPS8L3, GPR160, MYO1A, GIPC2, LRRC31, TESC, MIA2, SLC26A9, AKR1B10, CMBL, SGK2, ATP2A3, GPA33, TOX3, LRRC75A, ACER2, DUOXA2, CLCA1, HYAL1, SCIN, CDHR5, PLA2G10, ANXA13, TMEM38A, BCAS1, POU2F3, NPC1L1, GUCY2C, FOXA2, SLC40A1, BCL2L14, TRIM31, FA2H, AGR2, MUC5AC, GCNT3, ERLN, IL22RA1, TM4SF20, ONECUT3, TMPRSS3, MYO7B, RNF128, FCGBP, RNF39, RNF183, MEP1A, GPX2, COLGALT2, ANXA10, CAPN5, ANKS4B, VIL1, MUC1, B3GNT7, HNF4A, FMO5, ATP10B, NR3C2, B3GALT5, IGSF9B, FFAR4, SEMA4G, PRR15L, PLCH1, CLDN18, SLC1A1, SFTA2, MYRF, CDH17, SLC9A2, PLCE1, MGAT3, TM4SF5, CHST4, KCNE3, MOGAT2, DQX1, MLPH, HNF4G, ADGRG7, TSPAN8, MSLN, CLRN3, VNN1, BAIAP2L2, ONECUT2, BCL2L15, CYP2S1, SULT1C2, VSIG1, APOBEC1, AQP5, HNF1A, PLLP, PHGR1, SMPD3, DEGS2, SLC44A4, BMP4, FOXA3, TMEM45B, TFF3, PIP5K1B, RAPGEFL1, GATA6, CDX2, PARM1, DUOX2, NOSTRIN, MUCL3, MTMR11, SLC10A5, SYTL5, POF1B, MUC13, BCO1, RAP1GAP, GATA4, HPGD, PLAC8, ARHGEF38, IQGAP2, ATP7B, LGR5, TM4SF4, SLAIN1, TRIM15, SPDEF, RNF186, ERN2, TMC5, TNFRSF11A, IHH, MYOM1, TFF1, VILL, CTSE, LRRC66, TFF2, LGALS4, CYSTM1

Column: 18_2025_5945_MOESM3_ESM.xlsx-Supplementary_Table_S2-Unnamed_1
Genes (104): LOXL4, GINS2, TMEM132A, CDA, SLC7A5, MAPK11, DENND2C, AIM2, MMP13, FJX1, HMGA2, KRT5, FOSL1, DMKN, TNC, KRT4, ANGPTL4, FST, ST6GALNAC2, ABTB3, PKP1, SLC2A9, FAT2, MAPK12, EREG, MME, TGM2, IL20RB, PPP2R2C, TPD52L1, BASP1, FOXJ1, HAS3, ALDH1A3, FABP5, SEMA3A, WNT7B, TENT5B, ANKRD1, ABCA12, CBX2, KRT6A, LY6D, PTPN13, ARL4D, WNT10A, UPK3B, L1CAM, RDX, RHOV, PTGES, ACKR3, ADA, DCBLD2, TNNI2, ETNK2, PMAIP1, NRP2, PLAU, DYNLT2B, E2F7, GJB2, KRT15, LDLRAD3, ANXA8, TUBB6, PACSIN3, ANXA1, RRAD, FGFBP1, KRT16, KRT6B, IL1A, PBK, NDRG1, COL7A1, NETO2, ADSS1, GJB5, HYCC1, ELF5, KRT13, CRABP2, LYPD3, FANCB, KLC3, GGH, ADM, CAV1, ARHGAP23, HCAR2, COL4A5, KLK6, SIX4, IFITM1, COL4A6, UPK3BL1, KRT14, RAB38, EMP1, SLC37A2, STC2, GJB6, SLC39A8
